Source: Rummagene, which extracts columns of genes from supplementary tables. Genes are given as human symbols even where the study used another organism, and not in the table's order.

Genes (16): ARHGEF7 ARIH2 CNTNAP3 CNTNAP3B FADD FGD4 GLMP KCNIP3 MSMP PLA2R1 PRICKLE1 PRNP PRPF4 SLC24A3 SOX2 TMEM222
Column: CNR2-7-e2080.nxml-TABLE_1-Genes

Paper: PMC11224916
